Paper: PMC9789377
Source: Rummagene, which extracts columns of genes from supplementary tables. Genes are given as human symbols even where the study used another organism, and not in the table's order.

Column: 11_2022_Article_1673.nxml--Substrates
Caption: factors, chemoattractive proadhesion cues, and procoagulant molecules, which have been identified as substrates of ADAM**1**  List of selected overlapping substrates of ADAM10 and ADAM17 with relevance to vascular biology of sepsis-associated inflammationNotch1HB-EGFVEGFR2NRP1FGFR2bVE-cadherinICAM-1VCAM-1TNF-αTNFRIL-6RCD44CX3CL1CXCL16
Genes (8): ICAM1, KDR, CX3CL1, CD44, NRP1, CXCL16, IL6R, CDH5
